Paper: PMC8293748 (part 1 of 2)
Gene lists read by software from the paper's tables and supplementary files (Rummagene). Names were converted to human gene symbols, whatever the organism studied; row order is not kept.

Column: DataSheet1.xlsx-S2-Table_S2_The_known_gene_signatures_enrolled_in_this_study
Caption: Click here for additional data file
Genes (254): ACTA2, ACTG2, ADAM12, ADAM19, ALKBH2, ALKBH3, APEX1, APEX2, APLF, APTX, ATM, ATR, ATRIP, AXL, B2M, BLM, BRCA1, BRCA2, BRIP1, CCN2, CCNH, CD274, CD8A, CDH1, CDK7, CETN2, CHAF1A, CHEK1, CHEK2, CLDN3, CLDN4, CLDN7, CLK2, CNN1, COL4A1, CTLA4, CTPS1, CUL4A, CUL4B, CXCL10, CXCL9, DCLRE1A, DCLRE1B, DCLRE1C, DDB1, DDB2, DMC1, DNA2, DUT, EME1, EME2, ENDOV, ERCC1, ERCC2, ERCC3, ERCC4, ERCC5, ERCC6, ERCC8, EXO1, FAN1, FANCA, FANCB, FANCC, FANCD2, FANCE, FANCF, FANCG, FANCI, FANCL, FANCM, FAP, FEN1, FOXF1, FSTL3, GATA6, GEN1, GTF2H1, GTF2H2, GTF2H3, GTF2H4, GTF2H5, GZMA, GZMB, H2AX, HAVCR2, HELQ, HLA-A, HLA-B, HLA-C, HLTF, HMGB1, HSPB1, HUS1, IFNG, IGFBP3, LAG3, LIG1, LIG3, LIG4, LOXL2, MAD2L2, MBD4, MCM2, MCM3, MCM4, MCM5, MCM6, MCM7, MDC1, MGMT, MLH1, MLH3, MMS19, MNAT1, MPG, MRE11, MSH2, MSH3, MSH4, MSH5, MSH6, MUS81, MUTYH, NBN, NEIL1, NEIL2, NEIL3, NHEJ1, NTHL1, NUDT1, OGG1, PALB2, PARP1, PARP2, PARP3, PARP4, PCNA, PDCD1, PDCD1LG2, PER1, PMS1, PMS2, PNKP, POLA1, POLA2, POLB, POLD1, POLD2, POLD3, POLD4, POLE, POLE2, POLE3, POLE4, POLG, POLH, POLI, POLK, POLL, POLM, POLN, POLQ, PRF1, PRIM1, PRIM2, PRKDC, PRPF19, PXDC1, RAD1, RAD17, RAD18, RAD23A, RAD23B, RAD50, RAD51, RAD51B, RAD51C, RAD51D, RAD52, RAD54B, RAD54L, RAD9A, RBBP8, RBX1, RDM1, RECQL, RECQL4, RECQL5, REV3L, RFC1, RFC2, RFC3, RFC4, RFC5, RFLNB, RIF1, RNASEH1, RNASEH2A, RNASEH2B, RNASEH2C, RNF168, RNF4, RNF8, ROR2, RPA1, RPA2, RPA3, RPA4, RRM2B, SEMA7A, SETMAR, SH3PXD2A, SHPRH, SMUG1, SOX9, SPRTN, SSBP1, TAGLN, TAP1, TAP2, TBX21, TDP1, TDP2, TGFBI, TIGIT, TNS1, TOPBP1, TP53, TP53BP1, TPM1, TREX1, TWIST1, TWIST2, UBE2A, UBE2B, UBE2N, UBE2V2, UNG, UVSSA, VIM, WNT5A, WRN, XAB2, XPA, XPC, XRCC1, XRCC2, XRCC3, XRCC4, XRCC5, XRCC6, ZEB1, ZEB2

Column: DataSheet1.xlsx-S3-Table_S3_The_gene_sets_for_marking_28_immune_cell_types_endothelial_cells_and_fibroblasts
Caption: Click here for additional data file
Genes (807): ABAT, ABCA1, ABCB1, ABCD1, ABHD3, ABTB1, ACADM, ACAP1, ACP5, ACTG1, ACTN4, ACTR3, ACVRL1, ADA2, ADAM12, ADAM28, ADAM8, ADAMTS12, ADAMTS3, ADCY9, ADGRE1, ADGRE3, ADGRL4, ADRM1, AHCYL1, AHCYL2, AHNAK, AHSA1, AICDA, AIF1, AIM2, AKNA, AKR7A3, AKT3, ALCAM, ALDH1A2, ALDH3A2, ALDH9A1, ALOX15, AMPD2, AMT, ANK1, ANKRD22, ANXA5, APLN, APOBEC3A, APOL3, AQP3, AQP9, ARHGAP10, ARHGAP15, ARHGAP25, ARL1, ASB2, ASGR1, ASGR2, ATIC, ATM, ATP10D, ATP5F1A, ATP5F1B, ATP5MG, ATP6V1A, ATP6V1B2, AXL, B3GALNT1, B3GALT2, B3GAT1, BACH2, BASP1, BBS12, BCL11B, BCL2, BCL2L1, BCL6, BCL6B, BIRC3, BIRC5, BLK, BMI1, BMP6, BMX, BRIP1, BST1, BST2, BTN2A2, BTN3A2, BTNL8, BZW2, C1GALT1C1, C1QB, C1QC, C1orf162, C1orf54, C2CD4A, C2CD4B, C3AR1, C5AR2, C5orf15, CA2, CALD1, CAMTA1, CAPG, CAPZA1, CARD8, CASP3, CASP5, CASQ1, CAVIN2, CBX6, CCDC88A, CCL1, CCL13, CCL14, CCL18, CCL20, CCL21, CCL23, CCL26, CCL3L1, CCL3L3, CCL4, CCL5, CCNA1, CCNA2, CCNB1, CCR2, CCR5, CCR7, CCR9, CCT6B, CD101, CD109, CD14, CD151, CD160, CD180, CD19, CD1D, CD2, CD200, CD207, CD209, CD22, CD27, CD300E, CD300LB, CD300LF, CD302, CD33, CD36, CD37, CD38, CD3D, CD3E, CD3G, CD4, CD40, CD47, CD48, CD52, CD53, CD55, CD59, CD6, CD63, CD68, CD69, CD7, CD70, CD72, CD79B, CD83, CD84, CD86, CD8A, CD96, CDA, CDC25C, CDC5L, CDC7, CDH2, CDH3, CDH5, CDHR1, CDK5, CDK5R1, CDKN3, CEACAM3, CEACAM8, CEBPA, CENPF, CETN3, CFHR3, CFL1, CFLAR, CFP, CHRM3, CHST12, CHST15, CLCN5, CLEC10A, CLEC14A, CLEC17A, CLEC1A, CLEC4A, CLEC4C, CLEC5A, CLEC7A, CLEC9A, CLIC2, CLIC3, CLTB, CMA1, CMKLR1, CNPY3, CNPY4, CNR1, CNR2, COL1A1, COL23A1, COL3A1, COL4A1, COL4A4, COL5A3, COL6A1, COL6A2, COX7A2L, CPA3, CPM, CR2, CREB1, CREB3L4, CREB5, CRTAM, CRTC2, CRTC3, CRYBB1, CSE1L, CSF1, CSF1R, CSF2, CSF2RA, CSF3R, CSNK2A2, CSRP2, CSTA, CSTB, CTBS, CTPS1, CTSD, CTSG, CTSS, CTSZ, CXCL1, CXCR1, CXCR2, CXCR4, CXCR6, CYBB, CYLD, CYP27A1, CYP27B1, CYRIA, CYTH1, DAB1, DAB2, DACH1, DAPK1, DAPK2, DAPP1, DARS1, DAXX, DAZAP2, DBNL, DCAF12, DCN, DDX17, DDX55, DEPDC5, DGKH, DHFR, DIPK2B, DLC1, DLEU7, DLL4, DNAJC12, DOC2B, DOCK9, DPP4, DPYD, DRC2, DUSP14, DUSP2, DUSP6, DYNLL1, DYRK2, EDN1, EGR3, EIF1, EIF3M, EIF4A1, ELMO2, ELMOD3, EMCN, EMP1, EMP3, ENC1, ENG, ENPP1, ENTPD5, ERBB3, ESAM, ESCO2, ESM1, ETS1, EVI5, EXO1, EXOC6, EXOSC9, EZH2, F11R, F12, F13A1, FABP1, FABP5, FADD, FAM124B, FASLG, FBXO30, FCAR, FCER1A, FCER1G, FCGR1A, FCGR2A, FCGR2B, FCGR2C, FCGR3A, FCGR3B, FCN1, FCRL1, FCRL2, FCRL3, FCRL4, FCRL5, FCRL6, FCRLA, FERMT3, FES, FFAR2, FGF18, FGF2, FGF7, FKBP4, FLT3LG, FN1, FOSB, FOSL1, FOXP3, FPR1, FPR2, FRAT2, FRMD4A, FST, FSTL1, FTL, FUCA1, FURIN, FUT4, FUT5, FYN, FZD2, FZR1, GAB3, GABARAP, GASK1B, GATA2, GATA3, GATM, GBP3, GDE1, GEMIN6, GFPT2, GIPR, GLIPR1, GLS2, GLUD1, GM2A, GMPR, GNAI1, GNG7, GNLY, GPR137B, GPR18, GPR183, GPR25, GPR27, GPR65, GPRC5C, GPSM3, GPT2, GPX1, GRB2, GREM1, GREM2, GRIN1, GSS, GSTA4, GUSB, GZMA, GZMH, GZMK, GZMM, HAL, HAPLN3, HAVCR1, HDAC9, HDC, HDGFL2, HECW2, HELLS, HEY1, HHIP, HIGD1A, HIVEP2, HK3, HLA-DMB, HLA-DOB, HLA-DPA1, HLA-DPB1, HLA-DQA1, HLA-DQA2, HLA-E, HNMT, HOXA1, HRH1, HS2ST1, HS3ST1, HSD11B1, HSPA4, HSPA6, HSPB6, HTR2B, HUNK, HVCN1, IARS1, ICAM2, ICAM3, IDH3A, IFI16, IFITM2, IFT80, IGF1, IGF2, IGFBP5, IGSF6, IKZF1, IL10RB, IL12A, IL17A, IL17C, IL17F, IL17RA, IL17RC, IL17RE, IL18BP, IL1RN, IL21R, IL23A, IL26, IL2RB, IL32, IL34, IL3RA, IL4R, IL5RA, ILDR1, INKA2, INPP5F, IRAG2, IRF1, ISM2, ITGA2B, ITGA4, ITGA9, ITGAL, ITGAM, ITGB1, ITGB2, ITGB4, ITIH2, ITK, IVNS1ABP, KANK2, KDM4C, KDR, KIF11, KIR2DL1, KIR2DL2, KIR2DL3, KIR2DS1, KIR2DS2, KIR2DS4, KIR2DS5, KIR3DL1, KIR3DL2, KIRREL3, KLF5, KLHL21, KLHL7, KLRC1, KLRF1, KLRG1, KNTC1, KRT23, KRT80, KRT86, L1CAM, LAIR2, LAMC1, LAMP2, LAMP3, LCK, LCORL, LDB3, LGALS1, LGMN, LILRA5, LILRB5, LIME1, LIPA, LMNB1, LONRF3, LRP1, LRRC32, LRRC42, LSP1, LST1, LTC4S, LTK, MAGED1, MAK, MAN1B1, MAPK7, MARCKSL1, MARCO, MBP, MC5R, MDH1, METRNL, METTL21A, MFAP3L, MGAM, MICA, MICAL3, MICB, MINPP1, MLST8, MMD, MMP12, MMP15, MMP25, MMRN1, MMRN2, MNDA, MOCOS, MPL, MPZL1, MRC1, MS4A1, MS4A2, MS4A6A, MSRB1, MYC, MYCT1, MYL6B, NAA16, NCAM1, NCF1, NCOA4, NCR1, NCR2, NDUFB9, NEFL, NFATC2IP, NFKBIA, NIBAN3, NKG7, NME8, NOL11, NOS2, NOTCH3, NPL, NR4A3, NRP1, NRP2, NTRK1, NUCB2, NUF2, OFD1, OGT, OSBPL1A, P2RX5, P2RY10, P2RY14, PALMD, PAMR1, PARVG, PDCD1, PDCD1LG2, PDCD6, PDE4B, PDE6C, PDGFRL, PDIA4, PDPN, PEAR1, PELO, PGF, PGGHG, PHLDA1, PHRF1, PIK3IP1, PILRA, PKD2L2, PKM, PLA2G4A, PLAU, PLEK, PLXNA2, PNOC, PNPLA6, PORCN, PQBP1, PRC1, PRDX1, PROK2, PRSS23, PSAP, PSAT1, PSMC4, PTGDR2, PTGER2, PTGES2, PTGIR, PTGS1, PTGS2, PTPRB, PTRH2, RAB1A, RAB27B, RAB38, RAE1, RAET1E, RALB, RARA, RBMS3, RCSD1, RDX, REPS1, RETNLB, RETREG1, RGS1, RGS16, RHOA, RNASE2, RNASE3, RNF125, RNF128, RNF141, ROBO4, RPL37A, RPS24, RPS7, RPS9, RRAGD, RRP12, RTKN2, RUBCN, RUNX2, RYR1, S100A12, S100A4, S100A8, S100A9, SAMSN1, SAV1, SCG2, SDCBP, SEC14L1, SELE, SELL, SELP, SERTAD2, SETD7, SFXN3, SH2D6, SH3KBP1, SHANK3, SHE, SIGLEC1, SIGLEC10, SIGLEC14, SIGLEC5, SIGLEC6, SIGLEC7, SIGLEC8, SIGLEC9, SIK1, SIRPA, SIRPG, SIT1, SKAP1, SLA, SLAMF9, SLC15A3, SLC18A2, SLC25A37, SLC35B3, SLC6A4, SLC7A7, SMAD4, SMCO4, SNURF, SORL1, SOX5, SP100, SPCS3, SPIB, SPP1, SRA1, ST3GAL6, ST8SIA4, STAB1, STAC, STAP1, STAT5A, STAT5B, STEAP4, STX4, SYNM, TACSTD2, TAGAP, TAGLN, TAL1, TBX21, TCL1A, TEK, TEX264, TFEC, THBD, THUMPD2, TIE1, TIGIT, TIMM13, TIPIN, TLR8, TLR9, TMBIM6, TMED2, TMPRSS3, TNFAIP2, TNFRSF10C, TNFRSF11A, TNFRSF17, TNFRSF1A, TNFRSF6B, TNFSF14, TNIP2, TOGARAM2, TOX4, TPK1, TRADD, TRAF1, TRAF3IP2, TRAT1, TREM1, TREM2, TREML1, TREML4, TRIB2, TSLP, TXNIP, TYRO3, UBA52, UBASH3A, UBD, ULBP1, UPK3A, UPP1, UQCRB, USP9Y, VCAM1, VEPH1, VIM, VNN1, VNN2, VWF, WIPF1, WNT5B, XPO6, XRCC6, YBX2, ZAP70, ZCCHC2, ZCRB1, ZEB2

Column: DataSheet1.xlsx-S5-Table_S5_The_details_of_75_immunomodulator_molecules
Caption: Click here for additional data file
Genes (54): ADORA2A, ARG1, BTLA, BTN3A1, BTN3A2, CD28, CD40, CD40LG, CD70, CTLA4, CX3CL1, CXCL9, EDNRB, ENTPD1, GZMA, HLA-A, HLA-B, HLA-C, HLA-DPA1, HLA-DPB1, HLA-DQA1, HLA-DQA2, HLA-DQB1, HLA-DQB2, HLA-DRA, HLA-DRB1, HLA-DRB5, HMGB1, ICAM1, ICOS, IDO1, IFNA1, IFNA2, IFNG, IL10, IL13, IL1A, IL1B, IL2, IL4, KIR2DL1, KIR2DL3, LAG3, MICA, MICB, PRF1, SELP, SLAMF7, TGFB1, TIGIT, TLR4, TNF, VEGFA, VEGFB

Column: DataSheet1.xlsx-S5-Unnamed_1
Caption: Click here for additional data file
Genes (75): ADORA2A, ARG1, BTLA, BTN3A1, BTN3A2, CCL5, CD27, CD274, CD276, CD28, CD40, CD40LG, CD70, CD80, CTLA4, CX3CL1, CXCL10, CXCL9, EDNRB, ENTPD1, GZMA, HAVCR2, HLA-A, HLA-B, HLA-C, HLA-DPA1, HLA-DPB1, HLA-DQA1, HLA-DQA2, HLA-DQB1, HLA-DQB2, HLA-DRA, HLA-DRB1, HLA-DRB5, HMGB1, ICAM1, ICOS, ICOSLG, IDO1, IFNA1, IFNA2, IFNG, IL10, IL12A, IL13, IL1A, IL1B, IL2, IL2RA, IL4, ITGB2, KIR2DL1, KIR2DL3, LAG3, MICA, MICB, PDCD1, PDCD1LG2, PRF1, SELP, SLAMF7, TGFB1, TIGIT, TLR4, TNF, TNFRSF14, TNFRSF18, TNFRSF4, TNFRSF9, TNFSF4, TNFSF9, VEGFA, VEGFB, VSIR, VTCN1

Column: DataSheet1.xlsx-S5-Unnamed_2
Caption: Click here for additional data file
Genes (69): ADORA2A, ARG1, BTLA, BTN3A1, BTN3A2, CCL5, CD27, CD274, CD276, CD28, CD40, CD40LG, CD70, CD80, CTLA4, CX3CL1, CXCL10, CXCL9, EDNRB, ENTPD1, GZMA, HLA-A, HLA-B, HLA-C, HLA-DPA1, HLA-DPB1, HLA-DQA1, HLA-DQA2, HLA-DQB1, HLA-DQB2, HLA-DRA, HLA-DRB1, HLA-DRB5, HMGB1, ICAM1, ICOS, ICOSLG, IDO1, IFNA1, IFNA2, IFNG, IL10, IL13, IL1A, IL1B, IL2, IL2RA, IL4, ITGB2, KIR2DL1, KIR2DL3, LAG3, MICA, MICB, PDCD1LG2, PRF1, SELP, SLAMF7, TGFB1, TIGIT, TLR4, TNF, TNFRSF14, TNFRSF18, TNFRSF4, VEGFA, VEGFB, VSIR, VTCN1

Column: DataSheet1.xlsx-S6-Table_S6_Detecting_glioma_driver_genes_based_on_the_OncodriveCLUST_algorithm_Candidate_driver_genes_are_marked_in_red
Caption: Click here for additional data file
Genes (492): AADACL4, ABCB1, ABCC10, ABCC9, ABCG2, ACADS, ADAM29, ADAM7, ADAMTS16, ADAMTS18, ADCY2, ADGRD1, AFG1L, AGAP3, AGAP4, AGXT2, ANO2, ANO3, ANO4, ANO9, AOX1, AP4E1, APBB1, APOBEC3F, AQP10, ARFGEF1, ARFGEF3, ARHGEF16, ARID2, ARMH3, ARSF, ASB2, ATP10B, ATRX, AXIN1, BBS9, BCOR, BFSP1, BLTP1, BMX, BRAF, BRCA2, BTG4, C2CD5, CACNA1D, CACNA1S, CALN1, CASP1, CCDC158, CCDC30, CCDC6, CCDC87, CD163L1, CD19, CD209, CDCP1, CDH15, CDH17, CDH18, CDKN2A, CEACAM7, CEP128, CFAP263, CFAP300, CFH, CHD5, CHD6, CHEK1, CHP2, CIC, CILP2, CKMT1A, CLCN7, CLEC12A, CLK3, CNOT4, CNTN2, COL11A1, COL14A1, COL22A1, COL2A1, COL4A4, COL6A3, CR2, CTR9, CUL2, CYP26B1, CYP27C1, CYP4A11, CYP4F22, DAB2, DAO, DBF4B, DBH, DCAF12L1, DCAF12L2, DDB1, DENND2C, DGKD, DGKK, DHX40, DHX8, DIS3L2, DLG5, DMXL2, DNAH11, DNAH3, DNAH5, DNAH7, DNAH8, DNMT3A, DOCK5, DPP10, DSCAML1, DSP, DST, DYSF, E2F3, EGFR, ELOVL2, ELOVL7, ENPP3, EP300, EPHA1, EPHB2, EPX, ERC2, ERCC4, ESR1, ESRRG, EVPL, F5, F9, FAM47A, FAM90A1, FASTKD1, FAT2, FAT4, FBP2, FBXW11, FCGBP, FER1L6, FERMT3, FFAR3, FGD5, FLG, FLG2, FLNA, FPR2, FRMD7, FRMPD3, FSCN3, FUBP1, FXR2, GABRA1, GABRA6, GABRB2, GABRG1, GABRG2, GALNT14, GJA1, GLT8D2, GLYAT, GML, GPR6, GRIN2A, GRIN2B, GRM3, GRM6, GRM8, H3-3A, HDX, HELB, HERC1, HIVEP3, HK2, HMCN1, HMGCS2, HNF1B, HRNR, HTR3A, HTR5A, HYCC2, HYDIN, IARS1, IDH1, IDH2, IGF2BP1, IKZF1, IL17RD, IMPG1, ITGAL, ITGAM, ITPR3, JAK2, JAM2, KAT6B, KCNA5, KCNB2, KCNK10, KCNN1, KCNT2, KDM5B, KDM7A, KEL, KIF16B, KIF26B, KLK15, KRT13, KRT15, KRT222, KRTAP10-11, KRTAP4-6, LAMB4, LAMP3, LCT, LGSN, LHFPL1, LILRB4, LMLN, LRFN5, LRP2, LTBP2, LUM, MAGEB16, MAGEB3, MAGI1, MAP3K12, MAX, MCOLN3, MGAM, MGAT4C, MICALL1, MKI67, MMP3, MNDA, MRE11, MRGPRX1, MUC16, MUC17, MUC4, MUC6, MYCBP2, MYF5, MYH11, MYH13, MYH2, MYH6, MYH8, MYO15A, MYO1A, MYO5A, MYOCD, N4BP2, N4BP2L2, NCKAP1L, NDST3, NELL1, NF1, NFATC2, NIPBL, NLE1, NLRP4, NLRP5, NLRP7, NOS1, NOTCH1, NRAP, NRAS, NTN4, NTRK3, NUP210L, NUP98, NWD1, OFD1, OR10A3, OR10AD1, OR11H12, OR2G6, OR2H1, OR2T12, OR2T33, OR2T34, OR2W3, OR4C16, OR4D10, OR51A2, OR51T1, OR52M1, OR52R1, OR5D13, OR5K4, OR5M9, OR5P2, OR6N2, OTOA, OTOF, OTOGL, P2RY13, PABPC4, PAPLN, PAX4, PCARE, PCDH11X, PCDHA12, PCDHB8, PCDHGA5, PCLO, PCNX2, PDCD11, PDE6B, PDE7A, PDGFRA, PDGFRB, PDHA2, PELP1, PIGO, PIK3CA, PIK3R1, PLCG1, PLCH2, PLD1, PLEKHG4, PLEKHG4B, PLXNC1, PODNL1, POF1B, POTEF, PPP1R3A, PRDM9, PRG4, PRICKLE2, PROKR2, PRR16, PRR23B, PRSS35, PSD4, PTEN, PTH2R, PTPN11, PTPRB, PTPRD, PTPRT, RABEP1, RALYL, RASAL3, RASGRF1, RASGRF2, RASSF6, RB1, RBM46, RDH8, RELN, RGS3, RIMBP2, RIMS2, RP1, RTL5, RTP1, RYR2, SACK1H, SAMD9, SCAF4, SCN10A, SCN11A, SCN5A, SCN7A, SCN9A, SCNN1G, SELE, SEMG1, SEMG2, SERPINB3, SETMAR, SH3RF2, SIGLEC11, SIPA1, SIPA1L2, SLC13A3, SLC22A10, SLC22A9, SLC26A3, SLC29A2, SLC29A4, SLC4A3, SLC6A19, SLC6A3, SLC9A4, SLC9C1, SLCO2A1, SLK, SLU7, SMARCA4, SMOC1, SORCS1, SORCS2, SOWAHB, SPAM1, SPINT1, SPMAP2, SPTA1, SPTAN1, SPTBN2, SSTR3, SUFU, SULT1B1, SULT1C2, SUSD5, SYN3, SYNE1, SYNE2, TAF1L, TAOK1, TAS2R1, TAT, TBC1D25, TCF12, TDRD10, TEK, TENM2, TEX15, TGFA, THSD7B, TINAG, TLR6, TLR7, TMEM156, TMEM94, TMPRSS6, TMPRSS7, TNFSF14, TNS1, TOP2A, TP53, TPTE2, TRAPPC8, TRAT1, TRIM15, TRIM58, TRIML1, TRPA1, TRPC4, TRPC7, TRPM5, TSGA13, TSHZ2, TTN, TUT4, TYR, TYRP1, UBA7, UBE3C, UGT1A6, UGT2A3, UGT2B28, UGT2B4, UGT3A2, UMODL1, UPF1, USH2A, USP12, USP14, USP32, USP34, UTP20, VARS1, VPS8, WDR44, WDR64, XIRP1, ZBTB20, ZBTB38, ZC3H18, ZCCHC12, ZDHHC4, ZDHHC7, ZFP42, ZNF254, ZNF285, ZNF292, ZNF335, ZNF347, ZNF492, ZNF544, ZNF559, ZNF609, ZNF644, ZNF732, ZNF776, ZNF878, ZNFX1, ZPBP

Column: DataSheet1.xlsx-S7-Unnamed_11
Caption: Click here for additional data file
Genes (7): CASKIN2, GRB2, LLGL2, MYO15B, SLC25A19, TMEM94, TSEN54

Column: DataSheet1.xlsx-S7-Unnamed_12
Caption: Click here for additional data file
Genes (8): ADSS2, AKT3, CATSPERE, CEP170, DESI2, SDCCAG8, SPMIP3, ZBTB18

Column: DataSheet1.xlsx-S7-Unnamed_19
Caption: Click here for additional data file
Genes (15): CEP41, COPG2, CPA1, CPA2, CPA4, CPA5, KLF14, KLHDC10, MEST, MKLN1, PODXL, SSMEM1, TMEM209, TSGA13, ZC3HC1

Column: DataSheet1.xlsx-S7-Unnamed_20
Caption: Click here for additional data file
Genes (61): ABCG4, ARCN1, ARHGEF12, ATP5MG, BCL9L, BLID, BSX, C1QTNF5, C2CD2L, CBL, CD3D, CD3E, CD3G, CENATAC, CLMP, CRTAM, CXCR5, DDX6, DPAGT1, DRC12, FOXR1, GRAMD1B, GRIK4, H2AX, HINFP, HMBS, HSPA8, HYOU1, IFT46, JAML, JHY, KMT2A, MCAM, MFRP, MPZL2, MPZL3, NECTIN1, NHERF4, NLRX1, OAF, PHLDB1, POU2F3, RNF26, RPS25, SC5D, SLC37A4, SORL1, TBCEL, TECTA, THY1, TLCD5, TMEM25, TRAPPC4, TREH, TRIM29, TTC36, UBASH3B, UBE4A, UPK2, USP2, VPS11

Column: DataSheet1.xlsx-S7-Unnamed_21
Caption: Click here for additional data file
Genes (32): ADARB2, AKR1C1, AKR1C2, AKR1C3, AKR1C4, AKR1C8, AKR1E2, ANKRD16, ASB13, CALML3, CALML5, DIP2C, FBH1, GDI2, GTPBP4, IDI1, IDI2, IL15RA, IL2RA, KLF6, LARP4B, NET1, PFKFB3, PFKP, PITRM1, RBM17, TASOR2, TUBAL3, TUBB8, UCN3, WDR37, ZMYND11

Column: DataSheet1.xlsx-S7-Unnamed_22
Caption: Click here for additional data file
Genes (23): ALAS2, APEX2, FAM120C, FGD1, FOXR2, GNL3L, HUWE1, ITIH6, KLF8, MAGED2, MAGEH1, PAGE2, PAGE2B, PAGE3, PAGE5, PFKFB1, PHF8, RRAGB, TRO, TSR2, USP51, VCF2, WNK3
